Gene lists read by software from the paper's tables and supplementary files (Rummagene). Names were converted to human gene symbols, whatever the organism studied; row order is not kept.

Genes (10): CTSV, PTPRK, DSC2, CTSC, SDF4, PSMA7, TFRC, AGRN, LGMN, TINAGL1
Column: 41598_2023_42201_MOESM3_ESM.docx-0-Symbol
Caption: to identify new diagnostic biomarkers that could be secreted to circulation7. This dataset yielded **1**  Supplementary Table S1

Paper: PMC10511445
